Paper: PMC13676985
Source: Rummagene, which extracts columns of genes from supplementary tables. Genes are given as human symbols even where the study used another organism, and not in the table's order.

Column: mmc3.docx-0-Gene
Genes (8): KIDINS220, CASP1, CASP8, GSDMD, XPR1, CASP5, CASP4, NLRP3
